Paper: PMC10773637
Source: Rummagene, which extracts columns of genes from supplementary tables. Genes are given as human symbols even where the study used another organism, and not in the table's order.

Column: KCBT_25_2299288.nxml--Names
Caption: the 2−ΔΔCt method. β-actin worked as a control. The primer sequences are shown in **Table 1**  Sequences of qRT-PCR primersCDF1CXCL14GDF6NODALIBSPFGF18FLT1SHC3WNT4
Genes (8): WNT4, FGF18, CXCL14, SHC3, NODAL, FLT1, GDF6, IBSP
